Paper: PMC9744908
Source: Rummagene, which extracts columns of genes from supplementary tables. Genes are given as human symbols even where the study used another organism, and not in the table's order.

Column: 41419_2022_5490_MOESM17_ESM.docx-0-Gene
Caption: the development of abiraterone resistance, was decreased by IDA treatment (Fig. S4C and Table **S5**)  Table s5
Genes (11): ALG14, AP1S1, ARL1, CCNA2, COA5, CROCC, ELF2, EXOSC2, PHC3, PMM1, XPA

Column: 41419_2022_5490_MOESM15_ESM.xlsx-Sheet1-Gene_Name
Caption: the combination treatment of abiraterone and IDA compared to the abiraterone treatment (Supplemental Table **S3**)  Tab S3 Lost proteins
Genes (515): AASDH, ABCB10, ABLIM1, ACSM3, ADARB1, AFTPH, AKAP7, ALG14, ANAPC2, ANAPC4, AP1S1, AP3M1, AP3S1, AP4S1, APBA2, APH1A, APOBEC3A, ARAF, ARB2A, ARHGAP18, ARHGAP32, ARHGEF10, ARID1B, ARID4A, ARL1, ARL6IP6, ARNT, ARSD, ASAP2, ASPHD1, ASPNAT, ATF2, ATG14, ATPAF1, ATRN, B4GALT3, BAG1, BBS4, BBS9, BCKDHB, BCOR, BLOC1S1, BMPR2, C17orf100, C1R, C1orf50, C6orf47, C8orf33, C8orf82, C9orf85, CACNA1S, CACTIN, CACUL1, CADM4, CALML4, CAMK2N1, CAMKK2, CCDC134, CCDC71, CCNA2, CCNDBP1, CDAN1, CDC123, CDC45, CDCA5, CDK8, CDS2, CEBPB, CENPH, CENPU, CEP55, CHMP4C, CHUK, CITED2, CKAP2L, CKS2, CLDN3, CLSPN, CNPY3, COA5, COL15A1, COL6A2, COMMD1, COMMD8, COQ3, COX11, COX7A2L, CROCC, CRYAB, CSH2, CSNK1D, CTIF, CTNNA2, CTSC, CTSV, CUTC, CYP2S1, DAXX, DCAF13, DCN, DCP1A, DEGS1, DEPDC5, DERA, DIAPH3, DIP2A, DMAC2L, DNAJB9, DNAJC16, DNAJC3, DOCK1, DOCK5, DOLPP1, DPYSL3, DROSHA, DTWD1, DUS4L, DYRK1A, ECHDC3, EFCAB7, EHD1, EIF1AD, ELF2, ELOF1, ELOVL6, EML1, EML2, ENO3, ENOX2, ENTPD2, ENTPD3, EPHX4, ESCO2, ESS2, EXO1, EXOSC2, F2R, FADS2, FAM20B, FANCA, FAT1, FAU, FBXO11, FBXO21, FBXO28, FLVCR1, FMC1, FPGT, FRS2, FSAF1, FXN, FXYD3, FYTTD1, GABPA, GALNT1, GATAD1, GDE1, GDPD1, GEN1, GFPT2, GGCX, GINS4, GIT2, GLA, GLRX5, GMCL1, GMEB2, GPC4, GPN3, GSDME, GTF2H4, GTPBP1, GTSE1, GUF1, GYS1, H3-3A, HARS2, HDAC3, HDIP1, HEMK1, HERPUD2, HMGA1, HMGCL, HOMER1, HOXC13, HPN, HUS1, IBA57, IFT56, IFT80, INO80, INPP5B, INTS5, IPO13, IQGAP2, ITPRID2, JADE3, KANK2, KANSL2, KANSL3, KCTD10, KCTD5, KDM5D, KDSR, KEAP1, KHNYN, KIAA1191, KIAA1549, KIF14, KIF15, KIF1B, KIFAP3, KLHDC4, KMT5A, KNL1, KNSTRN, KRTCAP2, LAMTOR1, LIAT1, LIMS1, LIN7C, LPIN1, LRATD2, LRRC40, LRRN1, LSM4, LTO1, LYRM4, LZTR1, MAP2K6, MAPK15, MAPKAPK5, MAZ, MB, MCF2L, MCFD2, METTL5, MICU2, MMACHC, MOB3A, MRFAP1, MRPL18, MRPL27, MRPL51, MRPL54, MRPS14, MSANTD2, MSMO1, MT-ND5, MTFR1, MTFR2, MUL1, MYBPC3, MYO1B, MYO1E, N4BP2, NAA80, NABP2, NBEAL2, NBR1, NCEH1, NFAT5, NFKBIB, NHEJ1, NIN, NIPA2, NKIRAS1, NKIRAS2, NOCT, NOMO3, NOPCHAP1, NRIP1, NSL1, NSMAF, NSUN5, NT5C3A, NUDT8, OGFOD3, ORC1, OSBPL9, OTUD3, OTUD7B, PACRGL, PACS2, PATL1, PCGF2, PCLAF, PCSK6, PDCD2L, PDE6D, PDLIM7, PDP2, PDSS2, PEX10, PEX2, PEX5, PHC3, PIAS3, PICK1, PIGN, PIK3C2B, PIK3CD, PIMREG, PLA2G12A, PLCH1, PLGRKT, PLSCR3, PLXDC2, PLXNA1, PMM1, PODXL2, POGK, POGLUT2, POLG, POLR2G, PPDPF, PPP2R2D, PPP2R5C, PPP2R5E, PPP4C, PPP4R3B, PPP5C, PRC1, PRELID3B, PRKAG2, PROM2, PRPF38A, PSMG2, PTRH1, PTS, PYCR3, PYGO2, R3HDM4, RAB4B, RAB6D, RABEPK, RABGEF1, RABL2B, RAD17, RAD51AP1, RAMAC, RARS2, RBL1, RBP5, RDM1, RECQL4, RFK, RHBDD1, RHBDF1, RHEB, RIC8A, RILPL1, RIOK1, RNF115, RNF138, RNF220, RNF31, RPAP1, RPS19BP1, RPS27L, RRP7A, RSRC1, RWDD2B, SACK1D, SCFD2, SDC2, SECISBP2, SELENOK, SELENOS, SEMA3C, SFR1, SFT2D3, SGF29, SGO2, SHANK2, SHC1, SIRT3, SKIL, SLC25A15, SLC25A44, SLC25A51, SLC2A1, SLC35F2, SLC38A12, SLC38A7, SLC41A1, SLC5A3, SLC9A1, SLFN13, SMAD4, SMAP1, SMARCD3, SMIM14, SMIM19, SMIM26, SMPD1, SMPD2, SPCS1, SPG21, SPICE1, SPPL3, SRRD, STEAP3, STK26, STX2, SUCO, SUFU, SULT2B1, SUPT20H, SURF1, SVIL, SVIP, SYPL1, TAF10, TASOR2, TBC1D1, TBC1D13, TBC1D16, TDRD3, TEPSIN, TFB1M, TGM2, THADA, THAP12, THAP4, TIGD1, TIGD2, TLE1, TMEM135, TMEM167A, TMEM181, TMEM192, TMEM230, TMEM65, TMEM69, TMEM9, TMT1A, TOGARAM1, TOP3B, TP53I11, TRADD, TRAF3, TRAM1, TRAPPC4, TRAPPC9, TRIM26, TRIM32, TRIM68, TSC22D1, TSEN15, TSPAN7, TSSC4, TTC38, TTI1, TUBA1A, TUBB2A, TXNDC15, TXNL4A, TYW3, TYW5, UBAC2, UBE2F, UBE2J2, UBE2S, UBP1, UBXN6, UBXN8, UCK2, UHRF1, ULK1, UMAD1, UNC119B, UPF2, UQCC2, USP10, USP13, USP19, USP39, USP9Y, VGLL4, VPS33A, VPS50, VPS51, WARS2, WDCP, WDR24, WDR6, WDR7, WIPI2, XPA, XPR1, XRCC2, XTBD1, YAE1, YEATS2, YIF1B, YPEL5, ZCRB1, ZDHHC14, ZER1, ZFPL1, ZFYVE19, ZHX3, ZNF106, ZNF292, ZNF32, ZNF362, ZNF397, ZNF414, ZNF512B, ZNF609, ZNF625, ZNF770, ZNF852, ZWINT
